Gene lists read by software from the paper's tables and supplementary files (Rummagene). Names were converted to human gene symbols, whatever the organism studied; row order is not kept.

Genes (2438): A1BG, A1CF, A2M, AADAC, AAK1, AASS, ABAT, ABCA1, ABCA5, ABCA6, ABCA8, ABCA9, ABCB1, ABCB11, ABCB4, ABCC1, ABCC2, ABCC3, ABCC4, ABCC6, ABCC9, ABCD3, ABCG1, ABCG5, ABCG8, ABHD2, ABI1, ABL1, ABLIM1, ABLIM3, ABR, ABTB2, ACAA1, ACAA2, ACACA, ACACB, ACADL, ACADM, ACADSB, ACADVL, ACAP1, ACAP2, ACAT1, ACER2, ACER3, ACMSD, ACO1, ACOT12, ACOX1, ACOX2, ACSL1, ACSL3, ACSL5, ACSM2A, ACSM2B, ACSM3, ACSM5, ACSS1, ACSS3, ACTA2, ACTN1, ACTN4, ACTR3, ACTR3C, ACVR1, ADAM10, ADAM17, ADAM9, ADAMTS1, ADAMTS12, ADAMTS13, ADAMTS17, ADAMTS2, ADAMTS9, ADAMTSL1, ADAMTSL2, ADAMTSL3, ADAP2, ADARB1, ADCY1, ADCY3, ADCY5, ADCY9, ADD1, ADD3, ADGRA3, ADGRB3, ADGRE5, ADGRF5, ADGRG6, ADGRG7, ADGRL2, ADGRL4, ADH1B, ADH4, ADH6, ADHFE1, ADI1, ADIPOR2, ADK, ADPGK, ADRA1A, ADRA1B, AEBP1, AFAP1L1, AFDN, AFF1, AFF3, AFM, AFMID, AGAP1, AGBL3, AGBL4, AGL, AGMO, AGO4, AGT, AGTPBP1, AGTR1, AGXT, AGXT2, AHNAK, AHR, AHSG, AIG1, AK3, AK4, AKAP12, AKAP13, AKAP6, AKAP7, AKNA, AKR1C1, AKR1C2, AKR1C4, AKR1D1, AKT3, ALAS1, ALCAM, ALDH1A1, ALDH1A2, ALDH1L1, ALDH2, ALDH3A2, ALDH7A1, ALDH8A1, ALDOB, ALOX5, ALPK1, AMBP, AMDHD1, ANGPTL3, ANGPTL4, ANK3, ANKHD1, ANKRD10, ANKRD11, ANKRD12, ANKRD28, ANKRD36, ANKRD36C, ANKRD44, ANKRD55, ANKS1A, ANKS1B, ANO1, ANO10, ANO3, ANTXR1, ANXA11, ANXA2, ANXA3, ANXA4, AOAH, AOPEP, AOX1, AP1B1, AP2A2, AP3B1, APBA1, APBA2, APBB1IP, APBB2, APCS, APLP2, APMAP, APOA2, APOA5, APOB, APOC1, APOC2, APOC3, APOE, APOH, APP, APPL2, AQP1, AQP9, AR, ARAP1, ARAP2, ARAP3, ARB2A, ARG1, ARGLU1, ARHGAP10, ARHGAP12, ARHGAP15, ARHGAP18, ARHGAP24, ARHGAP25, ARHGAP26, ARHGAP29, ARHGAP31, ARHGAP32, ARHGAP42, ARHGAP6, ARHGDIB, ARHGEF1, ARHGEF10L, ARHGEF26, ARHGEF28, ARHGEF3, ARHGEF38, ARHGEF6, ARHGEF7, ARID1B, ARID4B, ARID5B, ARL15, ARNT2, ARPC2, ARRB1, ARSJ, ASAH1, ASAP1, ASAP2, ASGR1, ASGR2, ASL, ASPH, ASPSCR1, ASS1, ATF5, ATF6, ATF7IP, ATF7IP2, ATG16L2, ATG7, ATM, ATP11A, ATP11B, ATP13A3, ATP13A4, ATP1A1, ATP1B1, ATP2B1, ATP2B2, ATP8A1, ATP8B1, ATP8B4, ATP9A, ATRN, ATRNL1, ATXN1, ATXN7, AUH, AUTS2, AXL, AZGP1, B2M, B4GALT5, BAAT, BABAM2, BACE2, BACH1, BACH2, BAIAP2L1, BASP1, BAZ1A, BAZ2B, BBS9, BBX, BCKDHB, BCL11B, BCL2, BCL2L1, BCO2, BDH1, BEND7, BGN, BHMT, BHMT2, BICC1, BICD1, BIN2, BLNK, BLTP1, BMAL1, BMP1, BMP2K, BMP5, BMP6, BMPER, BMPR1A, BMPR1B, BMPR2, BNC2, BNIP3L, BPHL, BTBD9, BTG1, BTN3A1, BTN3A2, BTNL9, C12orf75, C19orf12, C1QTNF1, C1R, C1RL, C1S, C1orf21, C2CD2, C2CD5, C2orf72, C3, C4BPA, C4BPB, C5, C6, C6orf62, C7, C8A, C8B, C8G, C9, C9orf72, CA2, CA5A, CAB39, CABLES1, CACNA1C, CACNA1D, CACNA2D1, CACNB2, CADM1, CADM2, CALCRL, CALD1, CALN1, CAMK1D, CAMK2D, CAMK4, CAMKMT, CAMSAP2, CAPN12, CAPN2, CAPZB, CARD11, CARD8, CARMIL1, CASK, CASP8, CASR, CASZ1, CAT, CATSPERB, CBL, CBLB, CBR4, CCBE1, CCDC102B, CCDC125, CCDC141, CCDC198, CCDC3, CCDC30, CCDC68, CCDC7, CCDC88A, CCDC88C, CCDC91, CCL28, CCND1, CCND3, CCNH, CCSER1, CCSER2, CD163, CD163L1, CD2, CD226, CD247, CD2AP, CD36, CD38, CD44, CD46, CD47, CD53, CD55, CD59, CD6, CD69, CD74, CD86, CD96, CD99, CDA, CDC14A, CDC14B, CDC37L1, CDC42BPA, CDC42BPB, CDC42SE2, CDH1, CDH19, CDH2, CDH5, CDH6, CDHR3, CDK14, CDK17, CDK19, CDK6, CDO1, CEACAM1, CECR2, CELF2, CEMIP2, CEP112, CEP128, CEP170, CEP350, CEP57, CEP70, CEP85L, CERS2, CERT1, CES1, CES2, CFAP221, CFAP251, CFB, CFH, CFHR2, CFHR3, CFI, CFLAR, CFTR, CGNL1, CHD1L, CHD7, CHDH, CHIC2, CHKA, CHN2, CHP1, CHPT1, CHST11, CHST15, CHST4, CHST9, CHSY1, CHSY3, CIITA, CLASP1, CLASP2, CLDN1, CLDN10, CLDN14, CLEC1B, CLEC2D, CLEC4G, CLEC7A, CLIC4, CLIC6, CLINT1, CLIP4, CLMN, CLSTN2, CLU, CLUH, CLYBL, CMIP, CMKLR1, CMSS1, CMTM7, CMTM8, CNGA1, CNOT6L, CNST, CNTLN, CNTN3, CNTN4, CNTNAP3B, CNTRL, COBL, COBLL1, COL14A1, COL18A1, COL1A1, COL1A2, COL25A1, COL27A1, COL3A1, COL4A1, COL4A2, COL4A4, COL5A1, COL5A2, COL6A1, COL6A2, COL6A3, COLEC10, COLEC11, COP1, CP, CPB2, CPD, CPEB4, CPED1, CPM, CPNE8, CPS1, CPT1A, CPVL, CR1, CRADD, CREB3L3, CRHBP, CRIM1, CRISPLD2, CRLS1, CRP, CRY2, CRYBG1, CRYL1, CRYZ, CSAD, CSF1R, CSGALNACT1, CSGALNACT2, CSNK1A1, CSPP1, CSTPP1, CTBP2, CTDSPL, CTH, CTIF, CTNNA3, CTNND1, CTNND2, CTPS1, CTSB, CTSH, CTSL, CTSS, CTTNBP2, CTTNBP2NL, CUEDC1, CUX2, CXADR, CXCL12, CXCL2, CXCR4, CYB5A, CYFIP2, CYLD, CYP27A1, CYP2A6, CYP2B6, CYP2C19, CYP2C8, CYP2C9, CYP2D6, CYP2E1, CYP2J2, CYP39A1, CYP3A4, CYP3A43, CYP3A5, CYP4A11, CYP4F12, CYP4F3, CYP7B1, CYP8B1, CYRIA, CYRIB, CYTH1, CYTH3, CYTIP, CYYR1, DAAM1, DAAM2, DAB2IP, DACH1, DAPK1, DCAF6, DCDC1, DCDC2, DCLK2, DCN, DCXR, DDAH1, DDHD1, DDI2, DDR2, DECR1, DENND1A, DENND1B, DENND2A, DENND2B, DENND2D, DENND3, DENND4A, DENND4C, DENND5B, DEPDC7, DEPTOR, DGKA, DGKD, DGKG, DGKH, DHCR24, DHODH, DHRS3, DHTKD1, DIAPH1, DIP2A, DIP2C, DISC1, DLC1, DLG2, DMD, DMGDH, DMXL2, DNAAF9, DNAH11, DNAH14, DNAH5, DNAH7, DNAJB14, DNAJC22, DNAJC5, DNASE1L3, DNM3, DOCK1, DOCK10, DOCK11, DOCK2, DOCK4, DOCK5, DOCK6, DOCK8, DOCK9, DOK6, DPH6, DPP10, DPY19L4, DPYS, DPYSL2, DSCAML1, DSE, DSG2, DSP, DST, DTNA, DTNBP1, DUSP10, DUSP16, DYNC2H1, DYRK1A, DYSF, E2F3, EBNA1BP2, ECHDC2, ECHS1, ECM2, EDA, EDNRB, EEPD1, EFCAB6, EFNA1, EFNA5, EFNB2, EGFL7, EGFR, EHBP1, EHD3, EHF, EHHADH, EIF4G3, ELF1, ELF3, ELK3, ELK4, ELL2, ELMO1, ELOVL5, ELOVL6, ELOVL7, EMB, EMCN, EML1, EML4, EMP2, ENAH, ENG, ENPEP, ENPP1, ENPP2, ENTPD1, ENTPD5, EPAS1, EPB41L1, EPB41L2, EPB41L3, EPB41L4A, EPB41L4B, EPB41L5, EPHA3, EPHA6, EPHX1, EPHX2, EPN2, EPS15, EPS8, EPSTI1, ERAP2, ERBB3, ERBB4, ERBIN, ERG, ERGIC1, ERICH1, ERN1, ERRFI1, ESR1, ESRRG, ESYT2, ETFA, ETFDH, ETNK2, ETS1, ETV6, EVA1A, EVA1C, EVC, EVL, EXOC2, EXOC3L4, EXOC6, EXOC6B, EXPH5, EXT1, EYA2, F11, F12, F13B, F2, F5, F8, F9, FAAH2, FABP1, FAM114A1, FAM117B, FAM135A, FAM149A, FAM171A1, FAM180A, FAM184A, FAM20A, FAM222B, FANCC, FAR1, FARP1, FASN, FAT1, FAT4, FBLN5, FBN1, FBP1, FBXL2, FBXL7, FBXO17, FBXO31, FBXW11, FBXW4, FCGR2B, FCGRT, FCHO2, FCHSD2, FCN2, FCN3, FER, FERMT2, FEZ2, FGA, FGB, FGD2, FGD3, FGD4, FGD5, FGD6, FGF13, FGF14, FGFR1, FGFR2, FGFR3, FGG, FGGY, FGL1, FH, FHIP1A, FHIT, FHL1, FHL2, FHOD3, FIGN, FILIP1, FILIP1L, FKBP15, FKBP5, FLI1, FLNA, FLNB, FLRT2, FLT1, FLT4, FMN1, FMNL2, FMO3, FMO4, FMO5, FN1, FNBP1, FNBP1L, FNIP2, FOCAD, FOS, FOXO1, FOXO3, FOXP2, FPR3, FRAS1, FREM2, FRK, FRMD3, FRMD4A, FRMD4B, FRRS1, FRY, FRYL, FST, FSTL1, FTCD, FTH1, FTL, FUBP1, FUT8, FYB1, FYB2, FYN, FZD4, G6PC1, GAB1, GAB2, GABRB3, GADD45G, GALNT10, GALNT18, GALNT2, GAMT, GANC, GAPDH, GAREM1, GARRE1, GAS2, GAS7, GATA4, GATA6, GATM, GBE1, GC, GCH1, GCKR, GCLC, GCLM, GDA, GFOD2, GFRA1, GGT5, GHR, GIMAP8, GIPC2, GIT2, GK, GLCCI1, GLDC, GLI2, GLIS3, GLS, GLT1D1, GLUD1, GLUL, GLYAT, GLYATL1, GLYCTK, GMCL1, GNA13, GNA14, GNAQ, GNB1, GNB4, GNE, GNG2, GOLM1, GOLT1A, GOT1, GOT2, GPAM, GPATCH2L, GPC6, GPCPD1, GPD2, GPHN, GPLD1, GPM6A, GPR174, GPR39, GPRC5C, GPRIN3, GPT, GPT2, GPX3, GRAMD2B, GRAP2, GRAPL, GRB10, GRB14, GRB2, GREB1L, GREM2, GRHL2, GRHPR, GRK3, GRK5, GRTP1, GSAP, GSDMB, GTF2I, GUCY1A2, GULP1, GYS2, H6PD, HAAO, HABP2, HADHA, HADHB, HAGH, HAL, HAO1, HAO2, HCK, HCLS1, HDAC7, HDAC9, HDLBP, HECA, HECTD1, HECW2, HEG1, HELB, HERC1, HERC3, HERPUD1, HERPUD2, HGD, HGF, HGFAC, HHIP, HIBADH, HIBCH, HIF1A, HIF3A, HIP1, HIP1R, HIPK2, HIVEP1, HIVEP2, HIVEP3, HKDC1, HLA-A, HLA-B, HLA-C, HLA-DPB1, HLA-DRA, HLA-DRB1, HLA-E, HLF, HMBOX1, HMCN1, HMGCS1, HMGCS2, HNF1B, HNF4A, HNF4G, HNMT, HNRNPLL, HOMER2, HOOK2, HP, HPD, HPGD, HPN, HPR, HPS5, HPX, HRG, HSD11B1, HSD17B13, HSD17B2, HSD17B4, HSD17B6, HSD17B7, HSDL2, HSPA5, HSPD1, HSPG2, HUNK, HYCC1, HYDIN, IBTK, ICA1, ID2, IDH1, IFI16, IFI44, IFITM10, IFITM3, IFNAR2, IFNGR1, IFNGR2, IFT88, IGF1, IGF1R, IGF2BP2, IGFBP1, IGFBP2, IGFBP3, IGFBP4, IGFBP7, IKZF1, IKZF3, IL10RA, IL18, IL18R1, IL1RAP, IL1RAPL2, IL33, IL6R, IL6ST, IL7R, IMMP2L, INPP1, INPP4A, INPP4B, INPP5D, INSIG1, INSR, IPCEF1, IPO11, IQCK, IQGAP1, IQGAP2, IRAK3, IRS1, IRS2, ITGA1, ITGA2, ITGA4, ITGA9, ITGAL, ITGAV, ITGB1, ITGB8, ITGBL1, ITIH1, ITIH2, ITIH3, ITIH4, ITK, ITM2B, ITPKB, ITPR1, ITPR2, ITPRIP, ITSN1, ITSN2, JAG1, JAK1, JAK2, JARID2, JAZF1, JDP2, JMJD1C, KALRN, KANK1, KANK2, KANSL1, KANSL1L, KAT2B, KAT6A, KAZN, KCNAB2, KCND3, KCNH8, KCNJ15, KCNJ16, KCNK6, KCNMA1, KCNQ1, KCNT2, KCTD1, KDM4C, KDR, KHK, KIAA0825, KIAA1217, KIAA1328, KIAA1671, KIAA1958, KIF12, KIF13B, KIF16B, KIF21A, KIF2A, KIFAP3, KIFC3, KLC1, KLF12, KLF15, KLF7, KLHL29, KLHL5, KLHL6, KLKB1, KMO, KMT2A, KMT2E, KNG1, KRT7, KYNU, L3MBTL4, LAMA2, LAMB1, LAMC1, LAMP2, LAPTM5, LARP1B, LARP4, LBP, LCORL, LCP1, LCP2, LDB2, LDHA, LDLR, LDLRAD3, LEAP2, LEPR, LEPROTL1, LGMN, LGR4, LHFPL2, LHFPL6, LIFR, LIMA1, LIMCH1, LIMK2, LIMS1, LIMS2, LIN7A, LIPA, LIPC, LIPG, LLGL2, LMO7, LNPEP, LONP2, LONRF1, LPA, LPAR1, LPAR6, LPCAT3, LPGAT1, LPIN2, LPP, LPXN, LRAT, LRBA, LRCH1, LRIG3, LRMDA, LRP1, LRP5, LRP6, LRRC1, LRRC28, LRRC4C, LRRC7, LRRFIP2, LRRK1, LRRK2, LSAMP, LTBP1, LURAP1L, LUZP1, LYN, LYPD6B, LYST, MACC1, MACF1, MACROD2, MACROH2A1, MAF, MAGI1, MAGI2, MAGI3, MAML2, MAN1C1, MANBA, MAOA, MAOB, MAP1B, MAP2, MAP2K1, MAP3K1, MAP3K13, MAP3K20, MAP3K21, MAP3K3, MAP3K5, MAP3K8, MAP4K3, MAP4K4, MAP4K5, MAP7, MAPK1, MAPK10, MASP1, MASP2, MAT1A, MBD2, MBD5, MBNL1, MBNL2, MBNL3, MBOAT1, MBP, MCC, MCCC1, MCF2L, MCTP1, MCTP2, MCU, MCUB, MDFIC, MDN1, ME1, ME2, MECOM, MECP2, MED13L, MEF2A, MEF2C, MEGF9, MEIS1, MEIS2, MERTK, MET, MFSD1, MFSD2A, MGAT1, MGAT4A, MGAT5, MGLL, MGMT, MGST1, MIA2, MICAL2, MICAL3, MICALL2, MICU1, MICU3, MID1, MIPOL1, MIS18BP1, MITF, MKNK1, MLIP, MLLT3, MLLT6, MLPH, MLXIPL, MME, MOB3B, MOCOS, MOGAT1, MOK, MPC1, MPC2, MPDZ, MPP7, MPRIP, MPST, MPZL1, MRC1, MREG, MRTFB, MS4A4E, MS4A6A, MSI2, MSMO1, MSN, MSR1, MSRA, MSRB3, MST1, MT-ATP8, MT-ND4L, MT-ND5, MT1E, MT1X, MT2A, MTCH2, MTCL1, MTHFD1, MTHFD1L, MTHFD2L, MTMR12, MTSS1, MTTP, MTUS1, MUC6, MVB12B, MYBL1, MYCBP2, MYH10, MYH9, MYLK, MYO10, MYO15B, MYO16, MYO1B, MYO1D, MYO1E, MYO1F, MYO5A, MYO5B, MYO5C, MYO6, MYO9A, MYO9B, MYOF, MYOM1, MYRF, MYRIP, N4BP2L1, NAALADL2, NABP1, NADK2, NAIP, NALCN, NAMPT, NAP1L1, NAP1L4, NAT1, NAV1, NAV2, NAV3, NBEA, NBEAL1, NBPF11, NBPF12, NBPF15, NBPF9, NCALD, NCEH1, NCK2, NCKAP1, NCKAP1L, NCKAP5, NCOA1, NCOA3, NCOA7, NCOR2, NDST1, NDUFAF6, NEBL, NEDD4, NEDD4L, NEDD9, NEK10, NEK11, NEK7, NEO1, NEURL1B, NEXN, NFASC, NFATC2, NFIA, NFIB, NFIC, NFX1, NGEF, NHSL1, NHSL2, NHSL3, NIBAN1, NID1, NIN, NINL, NISCH, NLGN4X, NLGN4Y, NLK, NLRC5, NLRP1, NME7, NNMT, NOS1AP, NOSTRIN, NOTCH1, NOTCH2, NOTCH4, NPAS2, NPAS3, NPC1, NPEPPS, NPL, NPNT, NPY1R, NR1H4, NR1I2, NR1I3, NR2F1, NR2F2, NR3C2, NR5A2, NR6A1, NRBP2, NRG1, NRG3, NRP1, NRP2, NSD3, NSF, NSUN6, NTF3, NTN1, NTN4, NUAK1, NUGGC, NUMB, NUP210, NXN, OAF, OCLN, ODF2L, OFD1, OGA, OGT, OIT3, ONECUT1, ONECUT2, ORM1, OSBPL10, OSBPL1A, OSBPL3, OSBPL6, OSBPL8, OSBPL9, OSMR, OSTF1, OTUD7B, OXNAD1, OXR1, P2RY8, P3H2, P4HB, PACS1, PACSIN2, PAG1, PAH, PAK3, PALLD, PALM2AKAP2, PALMD, PAM, PAMR1, PAN3, PANK1, PAPSS1, PAPSS2, PAQR5, PARD3, PARD3B, PARP14, PARP4, PARP8, PARVA, PARVB, PATJ, PAWR, PBLD, PBX1, PBX3, PC, PCCA, PCDH7, PCDH9, PCED1B, PCGF5, PCK1, PCLO, PCNX1, PCNX2, PCNX4, PCSK5, PCSK6, PCSK7, PDCD4, PDE10A, PDE11A, PDE1A, PDE2A, PDE3A, PDE3B, PDE4B, PDE4D, PDE4DIP, PDE5A, PDE7A, PDE7B, PDE8A, PDGFC, PDGFD, PDGFRA, PDGFRB, PDIA5, PDLIM1, PDLIM3, PDLIM5, PDZK1, PDZRN3, PDZRN4, PEAK1, PEBP1, PECAM1, PECR, PELI1, PELI2, PEMT, PEPD, PER3, PFKFB1, PFKFB3, PGCKA1, PGM1, PGM5, PGRMC1, PHACTR1, PHACTR2, PHAF1, PHC3, PHF14, PHF20, PHF21A, PHF8, PHIP, PHKA2, PHKB, PHLDA1, PHLDB1, PHLDB2, PHLPP1, PHTF2, PIAS1, PICALM, PID1, PIEZO2, PIK3AP1, PIK3C2A, PIK3C2B, PIK3C2G, PIK3CD, PIK3R1, PIK3R5, PIP4K2A, PIPOX, PITPNC1, PITPNM3, PIWIL4, PKD2, PKHD1, PKHD1L1, PKP2, PKP4, PLA2G5, PLA2R1, PLCB1, PLCG2, PLCL2, PLCXD3, PLD1, PLEKHA2, PLEKHA5, PLEKHA6, PLEKHA7, PLEKHG1, PLEKHH2, PLG, PLGLB1, PLIN2, PLIN5, PLPP1, PLPP3, PLS3, PLSCR1, PLSCR4, PLXDC2, PLXNA2, PLXND1, PMEPA1, PNPLA3, POF1B, PON1, PON2, PON3, POR, POU6F2, PPARA, PPARG, PPARGC1A, PPFIBP1, PPFIBP2, PPM1H, PPM1L, PPP1CB, PPP1R12A, PPP1R12B, PPP1R13B, PPP1R16B, PPP1R3B, PPP1R9A, PPP2R1B, PPP2R2B, PPP2R3A, PPP2R5C, PPP3CA, PPP3CC, PPP3R1, PPP4R4, PRAG1, PRCP, PRDM1, PRDM2, PRDX6, PRELID2, PREX1, PREX2, PRG4, PRICKLE1, PRICKLE2, PRIM2, PRKAA2, PRKAB2, PRKACB, PRKAG2, PRKCA, PRKCB, PRKCE, PRKCH, PRKCQ, PRKD1, PRKD2, PRKD3, PRKG1, PRKN, PRKX, PRLR, PRMT2, PROC, PROM1, PROS1, PROSER2, PROX1, PRRC2C, PRSS23, PSAP, PSD3, PSD4, PSMA1, PSTPIP2, PTAR1, PTBP3, PTEN, PTGDR, PTGFR, PTGIS, PTGR1, PTH1R, PTK2, PTK2B, PTP4A1, PTPN1, PTPN12, PTPN13, PTPN14, PTPN2, PTPN22, PTPN3, PTPN4, PTPRA, PTPRB, PTPRC, PTPRD, PTPRE, PTPRF, PTPRG, PTPRJ, PTPRK, PTPRM, PTPRS, PTPRT, PUS10, PXDN, PXN, PYHIN1, PZP, QDPR, QKI, QSOX1, QTMAN, RAB10, RAB11FIP3, RAB17, RAB20, RAB27A, RAB31, RAB3IP, RAB4A, RAB8B, RABEP1, RABEPK, RABGAP1L, RAD23B, RAD51B, RAD54L2, RAD9A, RAI1, RALA, RALGAPA2, RALGPS1, RALGPS2, RALYL, RAMP1, RAMP3, RANBP10, RAP1A, RAP1B, RAP1GAP2, RAP1GDS1, RAPGEF1, RAPGEF2, RAPGEF4, RAPGEF5, RAPGEF6, RAPH1, RARB, RARRES2, RASA1, RASA2, RASA3, RASAL2, RASEF, RASGRP1, RASGRP3, RASIP1, RASSF3, RASSF4, RASSF8, RB1, RBBP8, RBFOX2, RBKS, RBL2, RBM47, RBMS1, RBMS2, RBMS3, RBP4, RBPJ, RBPMS, RCAN2, RCBTB2, RCL1, RCSD1, RDH16, RDX, REL, RELCH, RELN, REPS1, RERE, RERG, RESF1, RFTN1, RFX2, RFX3, RGL1, RGL3, RGN, RHEX, RHOB, RHOBTB1, RHOBTB3, RHOH, RHOJ, RHOQ, RIC1, RIC8B, RICTOR, RILPL1, RIN2, RIN3, RIPOR2, RIPOR3, RMND5A, RND3, RNF115, RNF125, RNF13, RNF130, RNF144A, RNF144B, RNF145, RNF149, RNF150, RNF152, RNF180, RNF19A, RNF213, RNF217, RNF38, RNGTT, ROBO1, ROBO2, ROBO4, ROCK1, ROCK2, ROR2, RORA, RORC, RPGR, RPS6KA2, RPS6KA3, RPS6KA5, RRAS2, RTN4, RUNDC3B, RUNX1, RUNX1T1, RUNX2, RUNX3, RUSC2, RXFP1, SAA1, SACM1L, SAMD12, SAMD3, SAMD4A, SAMD5, SAMHD1, SAMSN1, SAR1B, SARAF, SARDH, SASH1, SAT1, SBF2, SCAP, SCARB1, SCARB2, SCCPDH, SCD, SCD5, SCLT1, SCMH1, SCML1, SCML4, SCN8A, SCN9A, SCP2, SCTR, SDC1, SDC2, SDC4, SDCBP, SDCCAG8, SDK1, SDS, SEC14L1, SEC16B, SEC22A, SEL1L3, SELENBP1, SELENOP, SEMA3E, SEMA4D, SEMA5A, SEMA6A, SEMA6D, SENP7, SEPSECS, SEPTIN6, SEPTIN7, SEPTIN9, SERINC5, SERPINA1, SERPINA10, SERPINB6, SERPINC1, SERPIND1, SERPINF1, SERPINF2, SERPING1, SESN1, SETBP1, SETX, SFI1, SFMBT2, SFXN1, SFXN5, SGCD, SGIP1, SGK1, SGK2, SH2B3, SH2D3C, SH2D4A, SH3BGRL, SH3BP4, SH3BP5, SH3D19, SH3KBP1, SH3PXD2B, SH3RF1, SH3RF2, SH3RF3, SH3TC1, SH3YL1, SHANK2, SHANK3, SHC2, SHE, SHLD2, SHMT1, SHROOM1, SHROOM3, SHROOM4, SHTN1, SIDT1, SIGLEC1, SIK2, SIMC1, SIPA1L2, SIPA1L3, SKAP1, SKAP2, SLA, SLAMF6, SLC10A1, SLC12A2, SLC13A5, SLC15A1, SLC16A7, SLC17A1, SLC17A4, SLC17A9, SLC19A2, SLC1A1, SLC1A2, SLC1A3, SLC20A2, SLC22A1, SLC22A10, SLC22A23, SLC22A25, SLC22A3, SLC22A7, SLC22A9, SLC23A2, SLC24A3, SLC25A13, SLC25A15, SLC25A16, SLC25A18, SLC25A25, SLC25A27, SLC25A30, SLC25A33, SLC25A36, SLC25A37, SLC25A42, SLC25A47, SLC26A5, SLC27A2, SLC27A3, SLC27A5, SLC28A1, SLC2A13, SLC2A2, SLC2A9, SLC30A10, SLC35D1, SLC35F3, SLC38A1, SLC38A11, SLC38A2, SLC38A4, SLC39A14, SLC41A2, SLC43A1, SLC44A1, SLC44A3, SLC47A1, SLC4A4, SLC4A7, SLC5A1, SLC66A2, SLC6A1, SLC7A2, SLC7A5, SLC8A1, SLC9A9, SLC9B2, SLCO1B1, SLCO2B1, SLCO3A1, SLFN12L, SLFN5, SLIT2, SMAD2, SMAD6, SMAD9, SMAP2, SMARCA1, SMARCA2, SMC5, SMCHD1, SMG6, SMIM14, SMOC1, SMTN, SMURF1, SMURF2, SMYD3, SNAP25, SND1, SNED1, SNRK, SNTB1, SNTB2, SNX13, SNX2, SNX29, SNX30, SNX6, SNX8, SNX9, SOBP, SOD1, SOD2, SORBS1, SORBS2, SORD, SORL1, SOS1, SOX5, SOX6, SP100, SP110, SP140, SPAG16, SPARC, SPATA6, SPATA6L, SPATS2, SPATS2L, SPEF2, SPIDR, SPIN1, SPIRE1, SPOCK2, SPP1, SPP2, SPRED1, SPTBN1, SPTLC2, SPTLC3, SQSTM1, SRD5A1, SREBF2, SRGAP1, SRGAP2, SRGAP2B, SRGN, SRPX2, SSBP2, SSH2, ST18, ST3GAL1, ST3GAL4, ST3GAL6, ST6GAL1, ST6GAL2, ST6GALNAC3, ST7, ST8SIA4, STAB1, STAB2, STAG2, STAT3, STAT4, STAU1, STEAP3, STEAP4, STIM1, STIM2, STK10, STK17A, STK17B, STK33, STK38, STK39, STK4, STOX2, STRN3, STT3B, STX16, STX7, STXBP3, STXBP4, STXBP5, STXBP6, SUGCT, SULT2A1, SUN1, SUPT3H, SUSD6, SVEP1, SVIL, SWAP70, SYBU, SYK, SYNE1, SYNE2, SYNJ1, SYNJ2, SYNPO2, SYNRG, SYT1, SYT17, SYT7, SYTL2, SYTL3, TACC1, TAF1D, TANC1, TANC2, TAPBP, TASOR2, TASP1, TAT, TBC1D15, TBC1D19, TBC1D22A, TBC1D32, TBC1D4, TBC1D8, TBC1D9, TBCA, TBCD, TBXAS1, TC2N, TCF4, TCF7L1, TCF7L2, TDO2, TEAD1, TEK, TENM1, TENM2, TESC, TET2, TET3, TEX9, TF, TFDP2, TFEC, TFPI, TFR2, TGFBI, TGFBR2, TGFBR3, THBS1, THEMIS, THEMIS2, THRB, THSD4, THSD7A, TIAM1, TIAM2, TIMP3, TJP1, TJP2, TLE1, TLE4, TLN2, TLR2, TM4SF4, TM7SF3, TMC8, TMCC1, TMCC3, TMEM131L, TMEM165, TMEM176A, TMEM176B, TMEM181, TMEM220, TMEM245, TMEM255B, TMEM44, TMEM45A, TMEM63A, TMEM65, TMOD3, TMPRSS2, TMPRSS6, TMSB4X, TMT1A, TMTC2, TMTC4, TNFAIP2, TNFAIP3, TNFAIP8, TNFRSF1B, TNFSF8, TNIK, TNRC6A, TNRC6B, TNRC6C, TNS1, TNXB, TOM1L1, TOR1AIP2, TOX, TOX2, TOX3, TP53INP1, TPD52, TPD52L1, TPK1, TPM1, TPM4, TPRG1, TPST1, TRABD2B, TRAF3, TRAF3IP3, TRAF5, TRANK1, TRAPPC10, TRAPPC9, TRERF1, TRIM14, TRIM2, TRIM22, TRIM55, TRIM66, TRMT11, TRMT9B, TRPC1, TRPM3, TRPM7, TRPS1, TSC22D1, TSGA10, TSHZ2, TSKU, TSPAN14, TSPAN18, TSPAN5, TSPAN9, TTC13, TTC14, TTC28, TTC38, TTC39B, TTC39C, TTC6, TTN, TTPA, TTR, TUSC3, TUT4, TXK, TXNIP, UACA, UAP1, UBAC2, UBASH3B, UBE2D2, UBE2E2, UBE2E3, UBR1, UGCG, UGDH, UGP2, UGT2A3, UGT2B15, UGT2B4, UGT2B7, UNC5C, UPB1, UPF3A, USP13, USP15, USP24, USP25, USP3, USP31, USP4, USP53, USP9Y, UST, UTRN, UTY, VAV2, VAV3, VCAN, VCL, VEGFA, VEGFC, VEPH1, VEZT, VGLL4, VIM, VIPR1, VNN1, VOPP1, VPS13B, VPS13C, VPS37B, VPS41, VPS8, VTN, VWA8, WARS1, WASF2, WASHC4, WDFY3, WDFY4, WDR37, WDR72, WIPF1, WLS, WNK1, WNK2, WSB1, WWC1, WWC2, WWOX, WWTR1, XAF1, XBP1, XDH, XKR6, XPO6, XYLB, XYLT1, YAP1, YES1, YWHAZ, ZAP70, ZBTB16, ZBTB38, ZBTB46, ZC3H13, ZC3HAV1, ZDHHC20, ZDHHC21, ZEB1, ZEB2, ZFAND5, ZFHX4, ZFP36L2, ZFPM2, ZFYVE16, ZFYVE28, ZHX3, ZKSCAN1, ZMIZ1, ZNF124, ZNF160, ZNF19, ZNF281, ZNF292, ZNF33B, ZNF385B, ZNF385D, ZNF423, ZNF438, ZNF462, ZNF521, ZNF608, ZNF69, ZNF704, ZNF710, ZNF83, ZNF831, ZNRF3, ZSWIM6
Column: mmc6.csv--gene
Caption: Table S5. List of human liver cell markers, related to Figure 5

Paper: PMC10203275
